Gene lists read by software from the paper's tables and supplementary files (Rummagene). Names were converted to human gene symbols, whatever the organism studied; row order is not kept.

Genes (487): DNAJC21 CAPN11 KLHL41 NFE2L3 TRIB2 KIT PRIMA1 PARP9 PCDHA7 VHL RAD51 FOXA2 KLKB1 ZNF354B MEP1A PALS1 CWC27 TNFAIP3 CDHR5 MARCO WNK1 CSF2RB BEND5 CTIF SLC39A6 DOK7 SHROOM3 DNAJC28 EGFR UMODL1 TCF25 ACAD11 COBL OR2A14 HDLBP PGAP1 CPNE1 MYH2 RAN DDX41 FABP6 ERBB4 CELSR3 GATA2 GALNT12 ANKRD30B NF1 MPL DNMT3A CUL4B FAT2 DTX2 FH CC2D2A ETNK1 TNK2 ZNF626 TBX20 ZIC5 OBSCN MAP1A ZNF354A SH2D5 SLC24A1 CYSRT1 GPR183 RND3 IDH3A CACNB3 CLIP3 G6PC3 TMEM63A DYNC1H1 EP300 MLH1 PDXDC1 TIGD3 GRIA2 LRRIQ1 TWSG1 NOTCH1 KDM6B DUOX2 BPTF EHMT1 CEACAM4 CNTROB RP1L1 SBDS MRE11 ZNF157 SLC25A43 MAB21L4 BLTP3A ATG2A RAD21 GFI1B EEIG1 EPHA6 PLCB4 PHF6 ZNF814 RTEL1 ADCK5 OR4C12 STK36 ABL1 RAD50 KCNC1 TRABD ZNF689 CSF1R KCTD5 VPS8 LYRM7 MAP3K9 HEY2 BRAF SRP72 ATP2C2 ZNF74 CSF3R HAX1 KDM6A P2RX2 TBX22 LYST MUC17 ETV1 MYH11 KATNIP BTBD7 CADPS2 TYW1B CEBPA TERT STAT3 ZNF208 CNGB1 ANXA2 TRIM66 FLT3 SMC3 ARID2 CUX1 OR2W3 TAF7L CTNNA2 SETD2 U2AF1 SUZ12 TRAP1 DUS3L INTS13 HAVCR1 PRKAG1 PPM1D PLEKHG5 CDH23 FANCD2 SLC23A1 RNGTT IKZF1 APC COPG1 CD55 NRK JAK2 FANCL SH2B3 ATP5IF1 ELAPOR1 MSH6 CBLB ZNF865 IL17RE ELN FMR1 TSPOAP1 FRMD3 CDC20B ORAI1 CBLC KBTBD8 SALL2 C12orf71 PTEN BRCA1 AOC3 POLR1G MUC6 MDN1 NKAIN3 OLFM2 HECTD4 NUP58 RAI14 DNAH2 RAB28 FANCG PSMD3 PUS10 FAT1 ASH1L MUC16 A1BG PLXNA1 RIPK3 SHANK2 LRRFIP2 KIF26A FBXW10 TESPA1 DRC7 LUC7L2 AKAP12 TOP2B FRMD4A RNF19A BCOR TAS2R41 MYO1H CARMIL2 TTLL2 TBCB CLDND1 DIP2B CYP1A2 CATSPER2 ATR HUNK TSNARE1 KIF20B AFAP1 CYP27C1 CBL GNAS SETBP1 RFX7 COL23A1 KLHL40 SND1 NFE2 CFAP44 NIN STARD7 POLM WDR87 PRSS1 PSMC5 DDX54 IDH2 LENG9 GLI1 CALR ZNF516 AR CA5A BRIP1 FAM3B FOXP2 ZNF2 CRACR2A TET2 CHEK2 ETV6 MAP3K1 CLCA4 EZH2 USP35 TPBG CCDC146 SYNJ1 NBN EVL HDAC9 MUC12 ARFGEF3 LLGL2 GNL3 FANCA TCF12 APOBEC3H RAD51D PLXNA3 ROS1 GLIS1 POT1 CSNK2B TXLNA BCAS1 INPP4A SERPINB12 APOBEC4 SLC22A14 TBCK DNMT3B DPP6 FRG1 FOXM1 RALGPS2 MUC4 TACC2 PDE3B ZNF75A CSHL1 PAGE5 MLH3 CDAN1 ZNF189 KRAS CDHR3 CAMK2B INTS9 ZNF474 TAS2R31 ANGPTL3 ELL2 DPYD ATP10A NPRL2 HOXB13 SIMC1 STAG2 ALMS1 TSPAN4 CNTRL ATP1A2 AHNAK ATN1 SEC24C MAML3 NMUR2 NPEPPS HCLS1 SRSF2 BCORL1 CSNK1A1 ARHGAP11B SASH1 FANCI NOS3 DNAH10 CRTAC1 ABCA9 KLF1 PLA2G4C FLNA C22orf39 PDGFRB ABCA10 FANCC THADA RUNX1T1 ACTL8 ZRSR2 TENM4 PDGFRA RNF123 CDK1 EDNRB PCDHA13 CDC25B IRF2BP1 POU4F2 MUC5B TTC5 ZNF804A ADAMTSL4 GRK6 ADAM2 CDON HAO1 PTPN11 FAT3 STK4 MUTYH GFI1 SAA1 SLC26A8 MSH2 FAM111B CMYA5 MTUS2 LRP2 FBXO17 RUNX1 CSMD2 TJP1 CAPN5 PHLDA1 NSUN7 ATM MYRIP SPATA22 LRRC31 RIT1 KDR LAMA5 CFAP20 TRIML1 RET ADGRV1 CAPN9 SH3RF2 SUPT20HL1 SPATA31C2 DIS3L2 SF3B1 TUSC3 SACS IGFN1 JCHAIN RAD51AP2 SDHAF3 PCMTD1 TDP1 SAMD9L BUB1B MPRIP NRAS GCNA NATD1 CDH1 HRNR SBF1 PLA2G4D PLA2R1 USF3 SPATS2L WT1 ASXL3 TRIP11 PPFIA2 KMT2A TRIM67 ADCY3 C6orf163 PMS2 SRCAP MUC20 SAMD9 KLHDC8B INSR SMURF1 TDRD3 PRPF8 ZNF98 FANCM CDC40 CSMD1 NPM1 RRAD FAT4 TP53 IL21R STXBP4 NEURL4 BRCA2 PRCP POLR3A EBLN1 CEP135 RLF BARD1 MUC2 JAK3 CACNA1I TENM1 ZNF717 EPHA10 PPARGC1B RGS3 MMP12 ASXL1 PLXND1 COL18A1 KCNG2 PCLO PARS2 TXNDC11 KLHL3 EIF3A ITGBL1 IDH1 ETFA DNMT1
Column: 41375_2023_2003_MOESM2_ESM.xlsx-CCF-Gene
Caption: frequency of somatic mutations in MN cases with -7/del7q and intact chr.7 (diploid) (Table **S4**)  Supplementary Table 4

Genes (514): MSI1 DCHS1 EVC2 HJV PHF23 FLT3 ZNF687 TRPC3 PRB3 MAP3K9 CACNA1D NCKAP5 MAP3K4 KCNC3 COL4A4 CNTNAP3 BHLHE22 PSAP SQLE KCTD20 FAM53B EYS MYO1E YWHAB ZBTB33 TNK2 DDX60L CCDC80 BMP3 GRM3 CCDC32 RASEF ITGB5 MAMLD1 KCNH2 DMPK FRMPD3 USP32 ZDHHC21 NPAP1 SNAP91 RSPH6A KIF2B KCNMA1 ABCC10 STK38L DOCK10 ELMOD1 KYNU FRYL KIT MAML3 CERS3 IDH2 C19orf81 RPS6 WDR81 CD163 TBC1D8B BRINP3 NUMBL UNC45A ZNF107 GATA3 ADAM33 SUZ12 SLC20A1 CACNA1G SP9 PAPPA2 NOBOX CEBPA KLK8 DNMT3A ARMH4 METTL13 PCDH10 CR1L TNFRSF1A ARHGAP40 PEX5L MYH14 TNS1 KCND3 POLR1F GNAS SORBS2 KCNAB3 FOXN3 KIF20B SUSD4 TM9SF3 ITGB4 AFDN EDN3 SMTNL2 MRC2 SPG11 MAFB SCAF11 TSHZ2 REG1B PES1 TGFBR3 PLIN3 TGFBI ATM ITFG2 GIT2 TCIRG1 GPC3 FAM20A SAXO6 TJP2 ZNF816 CHD7 KCNH6 LCT ARHGEF10L EPB41 FASN ZNF287 HK1 TRIM36 TNRC6B KCNJ14 CCDC141 SPOCK3 POM121 CHD6 NDUFS8 PIGS ARHGEF25 CNGA3 RBMS1 PHTF2 NPIPA5 LRP6 PARD3 BAK1 EFCC1 ZNF285 FAM149A HECTD1 CALR CTCF SMCHD1 SIGIRR RSPH3 DCLK1 FANCA PALD1 GATA2 EGR4 COLEC10 TP53 FOXD2 SF3A1 MAPRE3 U2AF1 IRS2 PPFIBP1 RHBDL2 TMEM132C NPIPA1 POLR3B TRIM41 CAMK1G RFX4 COG2 GRIK2 CTSZ KRT83 PTPRD UBOX5 PNMA8B MARCHF11 RALGAPA2 DUSP15 KMT2A RLF C12orf42 FKBP3 SERPINB11 RBM12B CACNG3 GPA33 SLC16A7 PHF6 SLCO4A1 RIMOC1 PGBDF GHDC CHIA WNK4 SPINK5 RRP9 ARMC10 PCDH15 KRTAP2-2 PRLR ADAMTS15 NBEAL2 IDH1 DOCK3 AIG1 CCDC18 MYO16 ERICH5 JAK2 WWC2 ITPRIP DNAH12 KDM5C LPAR3 BCOR CYB561D2 CDH11 ADGRB2 ZNF234 DAW1 LHX9 TTLL8 AMER3 PLCB3 ARNT2 ZFYVE28 HEPH BMP2K ITGB1BP2 MROH8 PXK THSD7B EZH2 PPP1R3C KRAS IKZF1 AEBP1 DUOX1 GCAT GZMK COL6A6 CLPX GCSAML NGEF HIRA TLN2 ITGA7 GABRE NUP107 VANGL2 LARGE1 LPIN3 PGLYRP1 DOCK1 AKNAD1 TIMM21 STAG2 MYBBP1A ARIH1 RAB11FIP4 ZBTB47 ZNF41 ATXN1 NALF1 RIT1 JAK3 IMPG1 SLC9A5 INSM2 PDGFRB SOBP MED13 NLRP1 RHOBTB2 CNTN4 TIMD4 CEP128 BCORL1 EML5 GOLGA8S LRRN1 GLT6D1 ACAN FAM91A1 ZFP42 TET2 ISM2 TBK1 NCKAP1L PLXNC1 ATAD3B GRM8 PCSK9 YLPM1 EPHA2 CFAP47 MYRIP GRIN1 TRPC4 EBAG9 NR4A3 VCF1 MAP3K10 RNF111 ITGB7 ZDBF2 MFF TBC1D10C LRRC10 MED12 SPEG GLYATL1 NLRP2 TXNL1 KMT5C RNF114 HOXD3 AP1M1 MASP1 NPR3 CHST8 SLC22A8 OTOG PLEKHG1 MAPK4 ANK1 CCNH NIN DDIAS SH3PXD2A PIK3C2B H3-3A CNTNAP1 DSCAM TTBK1 PPM1D POLR2B SELL CPAMD8 RFPL4A CPXCR1 SERINC4 NAALAD2 ZNF300 ZNF724 AMMECR1L MEGF10 HORMAD2 SMC1A SRCAP GNE KLK5 DCSTAMP ZNF282 CDH18 TBX4 ZBED8L PTPRJ TYSND1 ELFN1 C2CD4C GSKIP GPR174 TFAP2A ORC2 CFAP107 TLK1 BFSP1 PDS5B ECE1 PTGIS PRR14 KAT2A KTN1 MXRA5 DDX54 PDIA5 TRAM1 KMT2E ARIH2 PLEKHA4 PTPN11 EED GLP2R ETV6 RPGR PHC1 TTC28 MRTFA ZSCAN1 COPZ2 SCYL1 FLRT2 SLC8A2 ADHFE1 TRMT2B AGPAT5 ERBB4 DSP MARK2 ZNF516 PHF13 TMEM221 GCGR CORO2A RPS6KA1 SLC25A21 RELN LMAN1 PTPRA EIF2AK4 FLNB SRSF2 CD109 PRAG1 TAF1L DNAJC1 CFP RANBP3 ADAM15 BPTF TRIM67 SF3B1 G3BP1 ADAMTS12 TSLIG1 SACK1H FLI1 SLC7A4 POPDC2 ATP7B NQO1 ASXL1 NUP98 AAK1 COL5A3 CUL4B TRIM33 BRCA1 NRAS AKT1 MYL10 FAM168A NNMT EXTL1 NF1 DICER1 ZBTB14 KDM5B BECN1 ZZEF1 KCNQ1 MMP1 SLC30A2 SLC13A3 ADAM12 DEAF1 ZNF546 FNDC3B HK3 USH1C ZNF605 MYO5B RHOJ FBXO38 FAM3B NUP54 NUP155 NCAM1 PPP2R2B LANCL3 NOL10 SEC63 ARID1B SUMO2 EPB41L2 ZNF197 PCOLCE2 COL19A1 ARHGEF26 KSR2 ANAPC1 SHROOM1 ATP2C2 ZNF791 DACH1 FAM135B SAGE1 CFTR WT1 CACNA1B HEPHL1 LCN15 CDH19 HNF4G TMC5 MMRN2 RUNX1 ARHGAP22 CSF3R AGTPBP1 STAM2 ATP10A HRC TMEM91 DPY19L2 CSTPP1 CYLD PRKCSH SLC15A5 NADK KCTD19 ZNF85
Column: 41375_2023_2003_MOESM2_ESM.xlsx-BeatAML-Gene
Caption: frequency of somatic mutations in MN cases with -7/del7q and intact chr.7 (diploid) (Table **S4**)  Supplementary Table 4

Genes (27): PTPN11 ASXL1 TP53 RUNX1 IDH2 ETV6 BCOR NRAS WT1 EZH2 KDM5A SRSF2 SF3B1 DNMT3A PHF6 KRAS KIT JAK2 CBL RAD21 FLT3 STAG2 IDH1 NF1 U2AF1 TET2 CEBPA
Column: 41375_2023_2003_MOESM2_ESM.xlsx-German-AustrianAML-Gene
Caption: frequency of somatic mutations in MN cases with -7/del7q and intact chr.7 (diploid) (Table **S4**)  Supplementary Table 4

Genes (64): CEBPA MRE11 DNMT3A U2AF2 CSNK1A1 GIGYF1 NFE2 DKC1 CUX1 KRAS BCOR CBLC NRP1 ATR PIGT CBL CHEK2 FANCD2 TP53 TERT ETNK1 EP300 JAK2 PRPF8 RTEL1 FANCA ASXL1 NRAS NF1 CDAN1 SH2B3 SF3B1 PLA2G4C IDH1 SETBP1 CSF3R XRCC3 EZH2 PCLO KMT2D ETV6 ZRSR2 NPM1 WT1 MFSD11 KDM6B TET2 SRP72 IDH2 RUNX1 GLI2 SMC3 RAD50 GATA2 SRSF2 POT1 STAT3 KDM6A FLT3 MSH6 PTPN11 U2AF1 BRCA1 LUC7L2
Column: 41375_2023_2003_MOESM2_ESM.xlsx-MLL-Gene
Caption: frequency of somatic mutations in MN cases with -7/del7q and intact chr.7 (diploid) (Table **S4**)  Supplementary Table 4

Genes (115): BRWD3 MUC16 SPDYA FEZF2 ANO2 ARHGEF11 GLIS3 FGD6 LRCH3 MRE11 ENTPD1 NUGGC SCN1A KLHL18 STRIP2 SMG1 CCBE1 ABCC3 MEFV JMJD1C FBN1 SLC4A3 RFX3 SLITRK1 MICAL2 CAMKV LRP1B DNMT3A RIN2 LAMA2 GJB3 FLT3 RYR1 CLEC18B VPS72 FAT1 FCGBP BRINP3 CCDC60 EGFR COL25A1 GREM2 RUNX1 EFCAB6 CDH16 RIT1 PRX CYP4F2 NPAS4 ZNF229 ST8SIA4 WT1 CSMD3 CCL11 NMUR2 SUZ12 GRIK4 NR2E1 DOCK10 DCHS2 SACK1A VLDLR PRKD3 SPHKAP GUCY2C IDH1 PYGO2 MTMR8 FOXP4 CACNA1E MDM2 NRAS NCOA3 PLOD1 EZH2 ZNF99 ZNF681 STT3B SEMA3A AURKC CUL1 HERC2 ETV3 PTPN5 TET2 BSN CEBPA MNDA OR6B2 TP53 TMEM18 TBC1D21 PTPN14 REC114 PTPRT CROCC ZBTB33 ORAI1 GPR101 TMEM108 NRXN3 TRIM45 XIRP2 PDCD2L PKD1L2 ITGA10 ADCY10 IDH2 PTPN11 ANO3 MMP25 ASXL3 GPATCH8 KIF2B CHD4
Column: 41375_2023_2003_MOESM2_ESM.xlsx-TCGA-Gene
Caption: frequency of somatic mutations in MN cases with -7/del7q and intact chr.7 (diploid) (Table **S4**)  Supplementary Table 4

Genes (163): SAMD9 POT1 VHL GIGYF1 RPL11 GAR1 PTK2 FANCI RIT1 CALR FANCG CTC1 CDH1 FANCE CHEK2 ANGPT2 RAB12 PHF6 ATR KDM6A PDGFRA CSF3R PLA2G4C VPS45 LUC7L2 RUNX1 RTEL1 MUTYH BCOR WASF3 TINF2 JAK3 PRSS1 CDKN2A CDC25B SMC1A SMAD4 BRCA2 BCAS1 RPS19 BLM FANCF DNAJC21 DKC1 CBLB CSF2RB ZRSR2 RPS24 RAD51D CDAN1 IDH3A BRIP1 CEBPA SETBP1 MLH1 KDR ETV6 HRAS BARD1 NRP1 BMPR1A CSF2RA NFE2 STK4 TET2 ABRAXAS1 PTEN GATA2 HOXB13 FAT4 ELANE JARID2 XRCC2 KIT RPL35A CBLC SAMD9L NRAS TERT RAD50 KDM6B GNA11 IKZF1 STAT5B FANCA MFSD11 MSH2 RPS10 RAD51 FANCC MRE11 SRP72 PALB2 TNFAIP3 ERCC6 BRCA1 EP300 KMT2D CSF1R FANCL IDH2 CBL BUB1B XRCC3 FANCB FANCD2 PCLO JAK2 KRAS RET GALNT12 ABL1 SUZ12 ADCY3 WASF2 BAP1 PTPN11 ASXL1 WAS BRCC3 PIGT FLT3 WT1 ATRX SETD2 FANCM GATA1 KLF1 RUNX1T1 RAD21 TP53 FH SBDS FBXW7 APC CDK4 NOTCH1 RAD51C RAD54L PRPF8 HAX1 SH2B3 G6PC3 BCORL1 EZH2 PMS2 NBN ZNF276 G3BP1 PRF1 DDX41 GFI1 MSH6 WRAP53 NF1 MPL STK11 ETNK1 CUX1 RPL5 GNAS GFI1B ATM
Column: 41375_2023_2003_MOESM1_ESM.docx-1-Gene_Symbol
Caption: German-Austrian Study Group and the BEAT AML Master trial, and; N = 1902 (Table **S1**)  Supplementary information

Genes (11): BRAF FLT3 BCOR CSF3R EZH2 GATA2 EP300 ETV6 CALR DNMT3A CBL
Column: 41375_2023_2003_MOESM1_ESM.docx-2-ASXL1
Caption: German-Austrian Study Group and the BEAT AML Master trial, and; N = 1902 (Table **S1**)  Supplementary information

Genes (11): KRAS MYD88 MYC KMT2A KIT MPL JAK2 KDM6A LUC7L2 IDH1 IDH2
Column: 41375_2023_2003_MOESM1_ESM.docx-2-GNAS
Caption: German-Austrian Study Group and the BEAT AML Master trial, and; N = 1902 (Table **S1**)  Supplementary information

Genes (11): PIGA SAMD9 NPM1 RUNX1 PTEN NRAS RAD21 PPM1D PTPN11 PHF6 PRPF8
Column: 41375_2023_2003_MOESM1_ESM.docx-2-NF1
Caption: German-Austrian Study Group and the BEAT AML Master trial, and; N = 1902 (Table **S1**)  Supplementary information

Genes (11): TP53 WT1 ZRSR2 SF3B1 STAT3 SETBP1 U2AF1 SMC3 TET2 SMC1A STAG2
Column: 41375_2023_2003_MOESM1_ESM.docx-2-SAMD9L
Caption: German-Austrian Study Group and the BEAT AML Master trial, and; N = 1902 (Table **S1**)  Supplementary information

Genes (20): BLM FANCC TP53 SBDS DDX41 ATM NF1 BARD1 RAD51C RIT1 RPS19 CSF1R FANCE FANCM FANCD2 RAD50 SAMD9L BRCA2 MRE11 CDAN1
Column: 41375_2023_2003_MOESM1_ESM.docx-5--7_del7q_1; 41375_2023_2003_MOESM1_ESM.docx-5-Gene
Caption: German-Austrian Study Group and the BEAT AML Master trial, and; N = 1902 (Table **S1**)  Supplementary information

Genes (293): PRKRIP1 RBM28 UBN2 TMEM176A CBLL1 ZCWPW1 CDK5 ARPC1A GIMAP6 AGK STEAP4 DNAJB6 LRRN3 FBXL13 KRIT1 TFR2 GPC2 EPHB4 KCNH2 ZNF394 SRI ZNF786 CADPS2 FASTK LSMEM1 CPSF4 CALU TSC22D4 ZSCAN21 CLDN15 DOCK4 ZNF398 IFRD1 GIMAP1 CHPF2 PLOD3 PEG10 MRPS33 TMEM209 NUB1 NDUFB2 ANKIB1 CAPZA2 RAB19 FZD1 AP4M1 CDK14 GIGYF1 ABCB4 KMT2C PMPCB ARHGEF5 NOS3 WDR91 ABCB1 COPS6 PRKAR2B CPED1 ADAM22 ATP6V1F SMURF1 ST7 FAM133B TFEC POP7 PVRIG ZKSCAN5 CREB3L2 MBLAC1 RELN KRABD3 PILRB MAGI2 MGAM ZNF777 AKAP9 MEST CNPY4 PSMC2 LUC7L2 FIS1 DLD ZNF800 REPIN1 PILRA GNB2 GNG11 KMT2E ZNF212 DBF4 POLR2J KEL ING3 RBM33 ZC3HAV1 CAV1 COPG2 TECPR1 GTPBP10 KLHDC10 DNAJB9 SH2B2 TBXAS1 IFT56 TRRAP ATP6V0E2 IMMP2L ORAI2 MKRN1 EZH2 MOSPD3 LAMTOR4 NUP205 DUS4L TES ZNF467 TRIM24 CAV2 TRAPPC14 PNPLA8 ACHE NAPEPLD AASS MDFIC ZNF655 GCC1 DNAJC2 NDUFA5 POLR2J3 SAP25 ZNF746 CALD1 BET1 STAG3 HBP1 GIMAP4 CDK6 EPHA1 KIAA1549 SSBP1 SRPK2 GIMAP7 POLR2J2 ZNF789 TRIM56 ALKBH4 ORC5 SLC35B4 ZNF3 BPGM DYNC2I1 INSIG1 NAMPT PRRT4 AHCYL2 SAMD9 ADCK2 CEP41 ZC3HC1 PDIA4 LRGUK MET PAXIP1 SAMD9L HEPACAM2 NCAPG2 ZNF783 AGFG2 XRCC2 CCDC71L ZNF862 GIMAP8 ZC3HAV1L ESYT2 METTL2B TAF6 TMEM243 CLEC5A POT1 CASD1 MKLN1 LRRC4 FAM3C AGAP3 AOC1 RASA4 GARIN1A BCAP29 ELAPOR2 ABCF2 PARP12 COL1A2 PEX1 BRAF COG5 TMEM176B PDK4 ACTR3B ARF5 SMO HIPK2 ATXN7L1 CNOT4 LAMB1 TNPO3 DENND11 CYP51A1 EPHB6 TMEM168 ACTR3C STRIP2 BRI3 ZNF277 MEPCE ZSCAN25 RBM48 ZKSCAN1 LMTK2 EXOC4 SLC4A2 SLC12A9 PUS7 MCM7 TMUB1 HILPDA ABCB8 PDAP1 HGF WASL PPP1R9A ASNS PCOLCE GIMAP2 TMEM140 AKR1B1 GNAI1 NRF1 ZNF282 ZNF775 SRRT SMARCD3 IMPDH1 CLDN12 SND1 RHEB AP1S1 PLXNA4 CCDC136 SERPINE1 THAP5 ZNHIT1 RINT1 TPK1 SLC25A13 PTPRN2 LRWD1 LMBR1 TRIP6 GALNT11 PRKAG2 LRRC61 PIK3CG ARPC1B CUL1 ZBED8L GSTK1 SYPL1 UBE2H BUD31 SEMA3C CROT TSPAN33 IRF5 LRCH4 PON2 SEMA3A PPP1R35 ZYX GATAD1 SLC25A40 KDM7A UBE3C TRIM4 CD36 CASP2 NOM1 CHCHD3 FAM185A SLC37A3 PODXL CUX1 DMTF1 ARMC10
Column: 41375_2023_2003_MOESM1_ESM.docx-6-Gene
Caption: German-Austrian Study Group and the BEAT AML Master trial, and; N = 1902 (Table **S1**)  Supplementary information

Genes (16): CUL1 ALKBH4 SSBP1 EZH2 KRIT1 WASL COPS6 RINT1 TRRAP CDK5 KMT2C WDR91 CEP41 XRCC2 DNAJC2 CUX1
Column: 41375_2023_2003_MOESM1_ESM.docx-7-Gene
Caption: German-Austrian Study Group and the BEAT AML Master trial, and; N = 1902 (Table **S1**)  Supplementary information

Paper: PMC10539177
